Paper: PMC10209486
Gene lists read by software from the paper's tables and supplementary files (Rummagene). Names were converted to human gene symbols, whatever the organism studied; row order is not kept.

Column: mmc1.docx-4-Gene_Expressed
Caption: Supplementary material
Genes (8): CATSPER2, HYPK, MAP1A, MAPDA, PDIA3, SERF2, STRC, ZSCAN29
